Gene lists read by software from the paper's tables and supplementary files (Rummagene). Names were converted to human gene symbols, whatever the organism studied; row order is not kept.

Genes (8): C12orf57 C2 C3 C4A C5 C6 C7 C9
Column: eva0006-0218.nxml--Unnamed_3
Caption: additional values in BMS populations for one of the most probable scenarios (C7, see **Table 2**)  Description of combinations of parameters used for the different simulated scenarios. Survival rates are indicated as ratios between stocked and wild fish (the coefficient by which the survival of stocked fish was divided relative to wild individuals is given in brackets). Pairs of dispersal rates are given for wild and stocked individuals. Different mating systems and population sizes were further investigated for one of the most probable scenarios (C7)D1D2D3D4D5D6D7D8D9D10D11

Genes (6): ACKR2 CENPX DIO2 DIO3 MAB21L3 UBA7
Column: eva0006-0218.nxml--Unnamed_4

Paper: PMC3689348
